Paper: PMC9343434 (part 1 of 3)
Gene lists read by software from the paper's tables and supplementary files (Rummagene). Names were converted to human gene symbols, whatever the organism studied; row order is not kept.

Column: 41419_2022_5125_MOESM13_ESM.xlsx-Regulators-Regulator
Caption: Supplementary File-11
Genes (1159): UXT, AIF1, DLX4, IGF2R, ITGA9, WTAP, EIF4E, ZNF395, MECOM, TAL1, IFNG, CGA, LAMTOR5, EEF1A1, FOXC2, UHRF1, TFRC, TLR4, DSPP, CDC37, CDK4, C9orf72, DCLK1, SKIL, TBX3, LMNB1, PHC2, TGFB2, KAT6A, UTRN, PGF, SND1, KDM4C, KDM5B, KDM3A, CRHR2, NKX2-5, JAK2, ADRA1A, ABL1, CHD7, OGA, SRSF2, FAM3B, MTPN, MAPK14, MFAP2, DR1, NR5A2, FBN1, TGFBR1, CPEB1, MYLIP, OLR1, TGFB1, DUSP1, HOXB3, HMGN1, GSTA4, CKS1B, IGFBP2, NFYA, PIM1, HSPA9, CCR2, NFYC, SRC, HR, CSF1, NFIA, MAPK1, CNOT7, TET3, APLNR, SOX2, FASLG, FOXA1, NPM1, SRF, MAPK7, ZBED6, H2AX, SYK, TSN, HTATIP2, SFTPA1, RHOA, CUX1, TOP2A, TIAM1, PLAU, RETNLB, LOX, ACVR1, RHOJ, ZMYND10, SASH1, CLEC11A, GNA12, NDRG1, OSM, CCN2, MCL1, E2F3, HNF4G, FASN, BCL6, MYRF, FGF8, NKX2-3, MAP3K4, CLDN1, AJUBA, DHH, ETS1, EBF1, SMARCE1, IGF2BP1, CDKN1A, HAND1, FOXA2, REL, PTTG1, VCAM1, FGFR1, JMJD1C, TLR7, DNMT3B, CHD3, TRADD, PLAT, STAT4, NFKB1, WNT1, MEF2D, SMOC2, HOXB9, HRAS, MAFB, ZNF281, BMPER, PTGER2, TFDP2, ANGPT1, CDR2, PTEN, MIB1, PPP3CA, FGF18, RNF2, FLT3, MICU1, DLG3, HOXD9, ONECUT1, TEAD3, KRIT1, PTH, NAE1, FAS, MXD1, PITX2, NFATC2, PTCHD4, CTSB, S100A9, L1CAM, SNAI1, CDK1, LAMB2, RPL23A, CMA1, FKRP, TCF7L1, CHRM1, NOX4, HOXA13, MAP3K8, NREP, HGF, IRX1, MYOC, STK11, PCDH11Y, SHOX2, MZF1, SERPINF1, NR3C2, H1-3, TRAF2, ARID4B, NME1, PRKCZ, NELFCD, S100A6, CCN5, PAX7, COL4A3, FOXC1, FZD9, FOXM1, MGAT3, LIN9, YY1, SLC13A1, EGR1, MMP8, AGTR2, SPINT2, F3, DCN, ATF2, CHUK, NET1, CBX3, PLAUR, EIF2AK2, SOX1, NOTCH2, IL3, PLCG2, CXCL12, GNAS, IL31, NTRK1, LILRB1, NEK7, UTP18, FAT1, PTP4A1, ERBB3, HCAR2, KMT2E, DOT1L, GRHL2, ITIH2, TBL1XR1, FOS, SIN3A, ACTB, ERBB4, DLL4, HNRNPH1, LIF, PLEKHA7, IL2, TDG, NDUFA13, XAF1, RUVBL1, MMP1, SAFB, PCBP2, THRB, PTPN3, CHRD, RAC1, INHBB, SFN, HOXB13, PRAG1, MAD1L1, PURB, DPP4, BMP4, DLX5, MET, SOX6, YWHAB, RBL2, E2F2, DNM2, BATF2, NRAS, COL18A1, DRD2, CDK8, HEXIM1, COL7A1, ADAMTS1, GNA15, RBX1, CYP2J2, CANX, SPRY2, NKX2-1, MAP3K3, BMI1, PPARD, KLF3, WWTR1, CD28, H3C6, SPI1, CRH, KDR, EDNRA, CDH5, CDC27, RB1, TGFBR2, MYB, THY1, TPM3, CDX2, SOX9, SEMA7A, FOXP3, NKX6-1, SMAD2, NRG1, LDLR, RET, VEGFD, SP100, GAS1, MGAT5, E2F8, NOTCH1, E2F5, NFIB, EGF, NRG2, MYBL2, HEPH, PGR, LEP, SRSF3, DEF6, ADRA1B, EED, ETV5, FOXO1, COX4I1, SCX, RARA, CCAR1, CSRP3, RAF1, NR3C1, JAG1, NUMB, CBL, ID3, TRIM29, PHF1, TCF7L2, COLQ, MMP7, PDS5B, NCAM1, ATAD2, LEF1, PECAM1, RYK, EPHB2, F10, CDC20, RELN, DICER1, PDZD11, IRF1, EPHB4, HTT, FAAH, GTF2H4, MAP3K1, CCNE1, HDAC6, IL6, YWHAQ, SRSF1, PIK3R1, ADAM17, BSG, HSF1, GDF2, ARSA, NID1, C3, EFNA3, TNFRSF11A, SMARCA4, GADD45A, TFAP2A, MEMO1, SP3, NGFR, ELF2, E2F7, FOXO3, IKBKG, GPC6, JUN, RAD21, PDGFRA, TLX1, IFI16, HAS1, RHO, ATG7, SERPINE1, PARP1, FERMT1, IL13, APC, NOS3, AHR, PHB1, CCN1, FST, GPER1, TYMS, SFRP1, IGFBP5, NF1, PRNP, CDK12, TCF3, ZNF106, PTK2, IFT88, SPRY1, IFT57, TERF2IP, SMAD7, ECM1, RPL11, CTLA4, SPP1, POMC, JAK1, TBX20, CREM, IDH1, PPARGC1A, TAF5, AREG, SNAI2, MAPKAPK2, MIF, ZFHX3, HSP90AA1, PROC, PHF8, TRPM7, PLK1, GATA4, PTH1R, GTF2I, VHL, TICAM1, SP1, PBRM1, EVC, NOX1, WNT7A, IFNA2, MSTN, MTOR, RELA, TRPC4AP, TP63, MRTFB, CITED1, HELLS, ADRA1D, SETD2, HYAL1, CR1L, HOXC6, IKBKB, CTSG, TCF20, EIF3M, MGP, ACTN4, FZR1, RLIM, CD36, AHI1, ERBB2, EFNB1, LRP5, BMP6, CEBPA, ESR2, HLX, CEBPB, GSC, THRA, BCL2L1, PBX1, PRKCD, AR, ASS1, PPIF, FOXF2, CSF3, AGA, WNT3A, PML, RAC2, NFAT5, SIRT1, MEIS1, MYD88, ATM, CCL2, PRL, USF2, PIAS4, TRPC1, HIRA, TMPO, RNF187, IKBKE, HSPH1, ITGBL1, TNC, YBX3, RXRG, THBS2, DDR2, JUP, STRAP, FSHR, WWC1, TRAF7, ADRA2B, GH1, HMOX1, MEF2C, NR1H2, STAT1, CAMP, LLGL2, ERCC3, CAV1, KDM1A, RPS15, HIF3A, ERG, ROR2, AGER, NPAT, IKZF1, TEAD1, ASIP, PPBP, ACOX1, RBL1, TP53, HPSE, HOXD3, TBP, PKNOX1, ILK, ADAMTS5, BTG1, ANGPT2, KMT2D, KLF6, OTX2, CEBPD, SKI, TBX5, VEGFC, TBXT, MYOCD, RBP1, EZR, HNRNPK, APBB1, TMEM231, SMAD4, CDH3, JUNB, CALR, RARG, URI1, ZBTB17, MYOD1, DNM1L, WNT3, THBS1, CD38, IKZF3, ACKR3, KLK4, OPRK1, CHFR, EHF, IL1A, DMD, ID2, CIC, MAPK9, CPXM1, HOXA3, PRDM5, GDF9, IGF1, HOXC8, PMP22, ADAM12, IPMK, RACK1, TGFA, POSTN, SNCA, CDKN3, VDR, LGALS3, TIMP1, RXRB, ADCYAP1, C5, GSK3B, DYRK1A, HNF1B, PKD1, FMR1, ZFP57, PRKAG3, NEUROG1, IFNAR2, TFCP2, NPR1, VGLL3, HNRNPA2B1, ZFAT, MED1, PRDM1, SATB1, CHI3L1, TET2, KMT2A, LPL, FGF2, GLI1, NANOG, IFT20, FOXO4, DNMT3A, MLLT3, FBXW7, RXRA, OGT, NR4A3, NCOR2, RORC, ARHGAP21, HDAC10, MMP9, DNMT1, IGF2BP3, TIMP3, DGCR8, MAX, ABCC4, SUZ12, DAG1, SHC1, IL25, BIRC5, MTDH, CDKN2A, ATF3, HDAC2, PROX1, NCOR1, TASP1, ITGB3, GATA2, TNFSF13B, IL1B, PCGF2, FGF19, EGR2, TEAD2, RRP1B, TNF, NR1H3, GMNN, CCL11, MTF2, RBM14, ATP7B, STUB1, MAP2K6, LCN2, WNT2, SOD2, GREM1, TRRAP, RUNX1, STAT6, EPO, CUL7, SBDS, SULT2B1, ELMO1, HBEGF, PKM, PDX1, DCAF1, TFDP1, MBD1, INHA, CNR1, PROK2, FGFR4, STMN1, IL7, PAX3, LAMC1, FN1, TIMP4, PRKAA2, POU2F2, ROR1, BARD1, MBD2, IFRD1, EGR3, LGR4, JUND, VTN, ANXA7, HNF4A, LRP1, ZBED1, IL5, STAT5A, EIF4G2, CDKN2C, NCOA1, RARB, FGF10, PTBP1, H1-4, AGT, MYZAP, ELAVL1, ELP1, GPR37L1, SOCS1, F2R, GPC3, BDKRB1, WDR11, RASSF1, FOSL1, SOX3, FEV, TCF4, USF1, SUFU, ID4, PRKCE, PLG, RBPJ, VEGFA, GLI2, REST, CDK2, LMNA, HMGA1, INSR, DNAJA3, APP, PRKACB, KMT2B, CLU, ALK, GNL2, NTRK2, SPARC, HNF1A, HOXA10, FOXD3, NTF3, S100A8, MAP2K2, NOTCH3, CBX5, ROCK1, DDR1, ATF6, CSF2, IL4, ABCB4, MAD2L2, ATF7IP, DDX5, IL17A, TNFRSF8, TWIST1, PHLPP1, SP6, GNAQ, PPARA, CDH1, IHH, DMRT1, CTNNB1, CTSS, PRKAA1, H2AZ1, CD44, BMP7, GLI3, SMAD3, EDN1, HSP90AB1, ARHGAP31, ZNF217, NRXN1, PPP1R1B, IL10, PTCH1, SERPINB2, RIPK1, MAL, PRDM8, SMARCB1, WNT11, CHADL, G0S2, PTGS2, PAX8, CUL3, DLL3, MACROH2A1, SERPINH1, NUPR1, GATA1, CXCL8, NR2F2, GRB10, PBX2, ARNT, RCE1, HOXD10, CKS2, EHMT2, NOS2, NOG, ERCC1, SIN3B, AKT1, HOXB1, HSPB6, MECP2, CDC25B, AVP, ALOX12, LATS2, FECH, SHH, SULF2, YAP1, HIF1A, INHBA, MXI1, ZFP36, IGF1R, MYCN, F2, PTCH2, NOSTRIN, ITGAV, KRAS, IFNB1, WNT5A, KITLG, ARF1, EGFR, CD40LG, MARCHF5, CNTF, ESRP2, CBX4, ZMIZ2, HAND2, TAF4, NSUN6, PCYT1A, A2M, TGFB1I1, CDCA7L, PDGFA, NFIC, KLF2, HOXA9, GRP, RLN2, NCOA4, DDIT3, ATP6AP2, TNFSF11, MMP14, NMU, EPAS1, SAFB2, PTPRR, MYCBP, ARID4A, SCUBE3, SOX10, MYC, PSEN2, POU5F1, SMARCA2, EPCAM, LSM1, EIF3E, PDPK1, WNT7B, MYCL, NMNAT1, SCGB1A1, PAX6, CCN3, NFKBIB, DNMT3L, LYL1, KLHL21, ESR1, CYP1A1, VCP, KNG1, S1PR2, PHLPP2, IQGAP2, FGF4, MITF, CDK9, PIK3CA, SMO, IGF2, SMARCD3, RASSF10, TEAD4, JAK3, ERF, LRAT, HOXC9, PSEN1, RABL6, TSC1, PLSCR1, GATA6, JARID2, ZBTB16, LRIG1, FRS2, MEN1, TNFSF13, NPPC, NFKBIA, NOSIP, TBX2, TGFB3, FOXF1, ALDH1A2, ADRB1, NKX3-1, MNT, ZMPSTE24, IL21, EP300, MESP2, EWSR1, NFATC4, INS, SFRP2, TWIST2, PLAG1, CREBBP, CCND1, PTPN1, SYVN1, TREM1, ACTL6A, FGF7, NFIX, B9D1, NGF, PTAFR, EP400, MTG1, BNIP3L, HDAC3, DDX4, SIM2, EOMES, PDCD4, TGM2, CREB1, FOXO6, TAF1, AGTR1, DIO3, E2F4, PTGER4, SMAD1, IBSP, TFAP2B, RCOR1, WT1, CALCA, IDH2, MAP2K1, SERPINA4, LIN28B, AK1, SKP2, PDLIM2, RUNX2, E2F1, TERT, CD24, SRA1, IRS1, HHEX, KLF11, EGLN1, CDKN1B, LIPE, DRAP1, STX2, LAMA2, WDR5, APLN, CTCF, ENG, AURKB, E2F6, SPZ1, CTR9, ATP8A2, MESP1, SP110, STAT3, IL10RA, PRKN, ATF4, TNFRSF1A, COMMD3-BMI1, PTPRE, RUNX3, HDAC1, GDF5, BMP2, NCOA3, KIT, ANXA1, FGF1, BDKRB2, RDH10, AMH, RICTOR, GON4L, CHEK1, MAPK8, BDNF, TAF10, VAMP7, AKR1B1, AIP, ADAM15, BRD4, PDGFB, TFAP2C, BRD2, THPO, FES, CLDN7, RB1CC1, PPP1R14B, ADAM10, COIL, KCTD11, VCAN, GLRX, IL15, CCND3, PDGFC, PRKCA, SOX17, IL6R, RBMS3, HNRNPA1, NSD2, SMURF2, SOX4, FOLR1, NFYB, VASH2, CXCR4, SPDEF, ITGB1, WWOX, TRAF3IP2, NPPB, RALA, CLEC4G, PLAGL2, NELFA, TGFBR3, DAB2IP, CUL4B, PTGES, TP73, EZH2, ACVRL1, PPARG, NELFE, DKK1, EPHA2, ITGA5, CIP2A, NR1H4, NOTCH4, CDKN2B, PTPRJ, KLF5, CDH16, PHC1, STAT5B, ID1, MUC1, FGFR2, KLF4, NR2F1, CASR, TRAP1, C9, ALB, MDM2, FKBP8, CDK19, ACSL5, NAMPT, LNX2, HIF1AN, KAT5, ING1, PELP1, DLX6, IL33, BRCA1, ITPR1, SF3B2, CNBP, GFI1B, PPID

Column: 41419_2022_5125_MOESM3_ESM.xlsx-Regulators-Regulator
Caption: vs C (iv) O–T vs C on all four stages of differentiation (Supplementary files **1**)  Supplementary File-1
Genes (1197): FSTL3, CAVIN1, ARNT2, PYCR2, PLA2G4A, SH3TC2, WEE1, CAMK2A, IFT88, TAX1BP3, KLF6, CALR, ASF1A, MAP3K8, CLOCK, SIM1, ABCB7, TRA2B, FKBPL, IFRD1, GMNN, EDN1, AMH, NDRG1, LLGL2, MECOM, ATP7B, SOX2, TRIB3, SIRT1, CDK19, IFITM3, HDAC6, PNN, SOD2, PPP2R3A, DES, RALA, CHEK1, FAAH, BRCA1, MSLN, KIF3A, ADRA1A, SIX5, HOXA5, SPMAP1, MARCHF7, GRIP1, CTSG, CHRNA3, LEFTY1, SECISBP2, LDLR, JUNB, TPM1, TXNRD1, ID3, APC, DPP3, EPO, TNFSF13B, USP11, SBDS, SP1, LRAT, PIM2, SLC6A12, OGA, LIPE, SNCA, SART1, ZFP36, BDNF, COP1, MAFB, XAF1, MAP2K1, DDX17, KITLG, PRKAA2, ARID1B, FOXC1, FOXC2, PSEN1, IL2RB, CD24, CTH, RTN4, PCBP4, CNOT3, BAG6, ELL, NEDD9, KDM1A, ETS1, IGFBP7, APOE, CYFIP1, PTPRR, SRF, CSF2RA, KCNJ2, VGLL3, NCOR1, TEAD4, WNT1, MRTFA, FBXL7, HMGCR, GFER, CREBBP, DDIT3, S100B, CSF1R, AGTR1, PTH1R, FST, BHLHE40, CAV1, CDK9, BRAT1, GDF9, MAP3K1, GNA15, SKP2, NSMCE3, KDM4A, SPDEF, ESR2, NUPR1, GNB2, PARP1, KCTD10, AKT2, MDM2, FERMT1, CAV3, CD9, SELENOS, TERF1, TRIM39, INS, ACVR2B, CHD4, RPS27, EGFR, NAMPT, PHF20, SYN2, FOXA2, RDH16, SOX6, CDKN1A, RALB, HESX1, BRD2, ALDH2, FAS, IFNG, DDIAS, FOXO4, MAD2L2, HEXIM1, ADARB1, SMARCA4, TFCP2, FBXO8, ROR2, LCK, PRKCD, FOXM1, NFYB, SKI, ECT2, RUNX1, DNMT3B, MYB, GDF2, E2F4, EEF1E1, FRMD6, HSPG2, FOXO1, DSP, TXN, UBE2E1, KLB, ANKS1A, LEP, BCAR3, F7, INHA, SENP1, STX12, CHEK2, CACNA1C, DNM1L, PBX1, NR5A2, FREM2, OSM, BLM, AMBN, NPVF, HSF2, SOX3, CCM2, CUL1, TCF7L1, NEK2, HMGN1, CLCA2, RAD51C, TOP3A, ZNF536, KREMEN1, ATG7, VPS4B, SH2D5, PDGFRA, RAB11FIP3, TYMS, GNAS, SCML2, VEGFA, CHD8, MKNK1, TPPP2, RBP4, PADI4, RAB5B, PKD1, CTSB, PLAC8, PHF19, PROCR, CARM1, LONP1, RPL23A, FGF7, ZBTB7C, TUT1, FBXO11, DRD1, RARB, POLR2A, AFP, H1-3, ITGB6, MTOR, IL7, PKD2, TLCD3A, SP2, APOA1, PAX3, ADRA1B, ZNF148, NRAS, NR4A2, EOMES, GLP1R, PTHLH, KDM4C, YY1, SPRY4, ARID1A, MED1, NPFF, GAS2L3, LIN28B, GFM1, AKAP11, USP37, NELFB, ZBTB8A, FBXL12, XIAP, ZNF43, HSF1, POU5F1, ELK1, DNMT3A, CD99, IGF1, HACE1, WT1, DDR1, IL1B, ERBB3, DNMT1, DDB2, EPOR, SEMA3F, ISCU, OMG, REL, NMB, MAP2K5, EFNA1, AKT1, NR6A1, ETHE1, FGF10, CALCR, CCN5, IL17A, IRF8, NFE2L1, PRKCB, CDH5, TFDP1, ACSL1, STK3, MAP2K2, RAD23A, VCAN, GPHA2, TET1, PPM1D, FOSL2, MYOC, SOX5, APEX1, NOC2L, BATF2, PTGS2, ADCYAP1, G3BP2, PRKAA1, CD38, THPO, TSC2, FANK1, FLT1, KIFAP3, GNA12, MST1, IL18, ANGPT2, PRKCE, TRRAP, GRM7, ARHGEF1, IRS2, F2RL1, CDKN2A, CD40LG, CREG1, ETV4, DDX53, MCRS1, CSF2RB, HDAC2, CHUK, ALKBH5, SMAD1, NEUROG1, HOXC6, TGFBR1, SOX1, PIM1, IGF1R, IPMK, CCND1, SNW1, ATF4, TCF7, HPGD, TOP1, FGFR3, HDAC10, PAPPA, ANXA2, EIF4A1, SOAT1, PRLR, NGFR, SIN3A, WWTR1, OGT, IFNA2, SERPINB5, HMGA1, SFRP4, RAD23B, USF1, RNF111, ZNF254, NR3C1, CASP3, RHOJ, IGF2, EHMT2, HTATIP2, TERF2, FADD, ECM1, PTEN, RNF7, DAPK2, ZNF708, CEBPD, CRK, SNTB1, MAP3K12, ETV5, ARMC10, ACTN4, NEUROG2, INHBA, IGFBP2, HGF, HOXA9, XRCC5, NFKBIA, PPARGC1A, RECK, ZBTB5, TNS1, SHH, DUOX2, USF2, PPM1A, SCAP, DCAF13, SNCB, USP28, GLIPR1, ERBB4, NFE2L3, ACO1, AGT, MAPK10, TNKS, YAP1, LASP1NB, NR2F1, TIAM1, GCLC, STRAP, DCN, CUL4B, JAG1, ZBTB14, AURKB, VEGFB, TGFB2, GPHB5, TFAP2C, NGF, ANKH, ZNF665, RASSF1, PDX1, FXN, FEV, MXI1, GBP2, TAF4B, CABLES1, NRG1, DLL3, POR, BCL2L1, BTG2, SMURF2, ARHGDIG, TOM1L1, GNL2, HDAC5, MTBP, GLI1, CD226, CBX3, ESRRA, DAND5, RND2, PSENEN, CHST11, PRL, S1PR3, IL13, CRTC1, GCLM, PRDM5, TCF7L2, FSHR, PCLAF, CNOT9, PTBP1, PELP1, CHKA, TTC5, FFAR3, FOXA1, SIN3B, S1PR2, EPCAM, DYNLL1, FHIT, ATIC, MYOD1, RPS14, JUND, MAGED1, GRHL2, KDM3A, PTP4A1, TNFRSF1B, JPH2, EZR, MST1R, PDPK1, ITGB4, GDF15, ZBTB17, GTSE1, AQP7, FOXD3, SOX15, NCOR2, HNF4A, CCR1, TGFB1, WDR5, HSPA9, XDH, BMP2, TGFB3, TPM2, VTN, AKIRIN2, KIF3B, CSF2, BMP7, RPS25, SSRP1, MAPK14, GNE, GPER1, TIMP1, GNAQ, FGF14, NCAM1, AKR1C3, ATP1B3, ST8SIA1, MNT, RPL7A, KLF2, PREX1, ZNF85, GIT1, MEOX2, CD28, ITGA5, HOXC9, FOLR1, MLLT3, CDX2, SLC12A5, MMP1, BMP4, CTNNB1, RPS6, HMOX1, NUMBL, EFNA3, RPL21, ACSL5, YWHAQ, PTGER2, SH2B2, RACK1, MAP2K4, DYSF, EIF4G2, DACT3, CCN1, MYC, UBN1, ZBTB16, TCF4, ITGB3, MAPK13, NRF1, CBX1, TFAP4, POU2F2, ZBTB7A, PRKAG3, DHX8, CTBP1, SALL4, TREM1, TOPBP1, FOXO3, ZNF431, NTRK1, KRIT1, SREBF2, CPEB1, VDR, EFNA2, SEPHS1, THG1L, ACAT2, TIMP3, KRAS, SLC13A5, KLF3, AURKA, LIN7A, PCDH11Y, WNT7B, CHCHD2, AHR, CREM, RARA, MSTN, NPAT, PICK1, DRD2, NOX4, PCYT1A, STAT5A, CAT, MET, CDK1, CSRP3, ESR1, MPRIP, POSTN, RFFL, RET, BAG1, FZD2, MEF2A, DIABLO, TGFB1I1, SREBF1, SRSF2, OPRL1, HNRNPU, PRPF19, IKZF1, APP, MYBL1, RHOC, FOXF2, QKI, CMA1, LCAT, TWIST1, RASSF6, CHI3L1, SP3, ZNF528, POU4F1, ACVR1B, RASSF3, IGF2BP1, HMGN2, TP63, AMER1, DTX1, BTK, RNF20, SMAD7, FSHB, TAGLN, DYNC2LI1, KLK4, ATE1, PPARG, TAF10, SFRP1, FGF2, ULK1, ELF4, TSC1, ATF1, UBE4B, ASGR1, THSD4, KLF11, FZD8, EPAS1, DAB2, USP2, PDCD4, CDK5R2, THY1, VAV2, CDH1, ALOX15, SPRY1, COIL, DKK1, ACVRL1, CRIPTO, AKT3, NSA2, SFTPA1, ACVR1C, PDLIM2, CIC, SMC3, PPP3CA, TAL1, STAG1, CDK4, SOD1, S100P, AR, CHD7, TFAP2A, FOS, ASCL1, SMARCD1, NFKB1, PHF10, LIF, SYN1, BMP6, ZMIZ2, FGF13, GAST, KIF26B, JUN, TGFA, LYN, PRDM2, IL3, CD151, KLF5, IL2, ALS2, HOXA7, SRC, PRKCZ, CREB3, PTH, MAPK12, RXRB, GDNF, PGR, FGFR1, PRKACB, HIPK2, NPPB, EHMT1, PDZD2, CEBPA, VHL, RUVBL1, PML, TLL1, BAX, SMAD3, HDAC8, ADORA2A, RNASEL, LHX1, SPRY2, MS4A1, MDM4, DMTF1, KSR1, RPL24, PLSCR1, MEMO1, NFYC, RB1, STX2, PAX7, AXIN1, STUB1, WNT3A, STIL, GSK3B, CXCL8, TUBB1, GH1, PRMT5, GRM5, ZMPSTE24, NUP155, NF1, STK11, L1CAM, GFI1B, HSPH1, MED28, IL31RA, RARG, GDF5, CCNI, NOD2, BRD4, CXXC1, IL4, XPO1, IFNB1, TSPYL2, PIK3CA, SATB1, COLQ, JDP2, E2F5, TNNC1, SMAD4, SLC5A8, MAX, STC1, POU2F1, DRAP1, CDC25B, GTF2B, PEBP4, CSF1, RB1CC1, ALOX12, ZNF100, ETV3, PRKCA, RELA, TSPO, ELK4, NME1, LEF1, CUL7, MYBL2, GJB2, TNFSF11, IKZF3, GNRH1, DDX5, XRN2, ATN1, MAZ, EP400, CNR1, PLAUR, EXOSC10, KDM5B, GPI, ALOX5, EGR1, EGR3, TBX3, CERS2, ITGA3, MAGEA4, KAT8, KREMEN2, TBP, SMARCA1, FKBP1A, CAPN3, SHC1, ZNRF3, RCOR1, ARK2C, CDT1, IRAK4, RASSF5, SCN7A, FANCC, HIVEP2, FBN1, ERBB2, NACC1, BIRC6, SNAI1, CHADL, YY2, RBL1, NKX3-1, MELK, SRSF1, CCNA2, RPS20, HUWE1, NANOG, TCF3, GNL3L, LRP8, GTF2I, PDE3A, RBX1, PRKN, SETD2, PDS5B, RAC1, CDC45, YBX1, ZNF91, PCSK6, JUP, SPRR3, RFX5, IAPP, LETMD1, GADD45A, HNRNPA2B1, CXCL12, SNAP91, SAC3D1, E2F3, CHRM3, FARP2, ZNF429, STOX1, IRS1, CAMK4, MAPT, TRH, GHR, FOSB, CEBPB, RACGAP1, EPGN, PPP3R1, CDH2, ESRP1, PPP4R3B, NSUN6, SFN, TRIM29, ADGRG3, ZNF467, RPL11, TFPI, EIF5A, ING3, RBPJ, STARD3, CTNNBIP1, HOXA10, ABL1, MPG, TEK, ADRA1D, RETNLB, HPRT1, HDAC1, PARPBP, EBF4, ELF3, NFE2L2, NOTCH1, MUC13, LILRB1, RAB1B, JAK2, IREB2, ZNF281, PCM1, ANGPTL3, QRFP, RGS19, SLC29A1, NSD2, SCX, ETS2, COX4I1, IL6ST, TRAK2, INSR, OTUD6A, TRAF7, HUNK, PLG, CTSD, MMP12, ERG, E2F1, DACH1, RHOB, VAV3, IL5, CNTF, EIF2AK2, FBXW7, TFRC, IQGAP2, ARHGAP1, TSLP, EGR2, LIN7B, TNF, MAPK3, GNB1, NQO1, HRAS, MSI1, GPS2, UBE3A, CSF3, STAT6, EFNA5, NR3C2, NFATC2, MAPK9, CTSS, FAM3B, PAK1, DOCK1, STAT1, DAAM1, IL6, CD5, TNFRSF14, HRG, BRCA2, BCAS2, EIF2B2, F2R, LGALS12, CSE1L, EAF1, CD44, SPRR2B, RRP1B, BRD7, UCP1, CASR, HOXB4, DICER1, PPP4R3A, ILF3, HIF1AN, WNT5A, RPS27L, AREG, MYO9B, RXRA, SAV1, VLDLR, FN1, TAF6, EFNA4, TERT, RLIM, RPL23, RPS6KA3, CIP2A, CTCF, KLF4, PYHIN1, ITGB1BP1, EREG, RHOA, F2, F3, SUMO3, PRKAR1A, PDGFB, ARHGAP26, MTPN, YEATS4, JADE1, IL1A, NR1I2, RASSF8, EGF, GNA14, MAMLD1, AATF, NREP, ITGB1, KCNN4, RUNX3, EP300, HSP90B1, CAST, MYCN, NOG, STAT3, CREB1, TSPYL5, CCDC80, WRN, EEF1A1, IKBKB, NPSR1, GNL3, RANBP9, TRIM33, RBMS1, SIAH2, CHRM1, H1-2, ZNF217, CLTC, MAPK8, PCBP2, RGL2, TNFRSF8, PIAS2, HDAC9, SLC1A2, CDK5, FBXO32, RPS6KA5, PPP1R1B, WNT16, ARHGDIA, SUMO2, RPL5, REV3L, MAPK1, ZNF426, ZBTB20, ATM, IL17B, FUBP1, SMARCB1, TP53, PPY, RASSF10, ADCYAP1R1, PTPN3, ARHGEF25, SP100, AGR2, TGFBR2, ZNF350, NFKB2, RABL6, EIF2AK3, PTK2B, RING1, GREM1, GRP, TRPV5, ATF2, ACOX1, BCAR1, SP4, SUPT16H, DNASE1L3, ARHGEF17, SATB2, LIMK1, HDAC4, POU2AF1, NINJ1, FGF1, CCN2, PSMC3, RAF1, RAD21, TOR2A, ARHGEF11, TNFSF10, C1QL1, ITGA6, SNAI2, NUMB, HTT, NOTCH3, LRP6, PTK2, KLF17, IL15, RNF34, CAV2, USP29, SLC17A6, SMAD2, FXYD1, NFYA, HIF1A, FGF8, RAPGEF1, NEDD4, SDC2, WNT7A, ACP1, TAF9, HOXB13, ID2, IL2RG, FTMT, DLAT, TP73, KDM2B, NRG2, ZBTB33, EIF4E, RHPN2, LGALS3, BUB3

Column: 41419_2022_5125_MOESM17_ESM.xlsx-Regulators-Regulator
Caption: Supplementary File-15
Genes (1489): PON2, TFAP4, KLF5, TLX3, EIF2AK3, MED28, TET2, CAMP, NPPC, GATA4, CFLAR, POMC, IL6R, BMP4, SOX2, ZC3H8, SMARCB1, AVP, WNT16, NQO1, MESP2, TNFSF11, SPP1, AMOTL2, TRIM54, KPNB1, PRLR, LACTB, RASSF8, CBFB, PPP5C, PDLIM2, HDAC6, CRTAP, BSCL2, JAG2, LYN, BMP10, RETN, VDR, ITGB5, FOXC1, PRKAA1, SAFB, PIK3R1, PRDM1, NCAM1, BRIP1, RAX, CDK19, ADRA1A, PLAU, MAP3K7, ACACA, CD36, LGI1, SOCS1, NGF, FANCC, ACVR1, SBDS, SHC1, NCK2, ERBB4, CDCA2, FNDC5, PPM1A, DLC1, SNAI1, KIT, BSN, COL6A3, PKD1, ETV6, RNF207, TNFSF14, SLITRK5, ITGB3, PDGFD, TFR2, NTNG1, EBF2, TP63, PRKG2, BEX3, MAP3K10, QKI, DSPP, CERS6, MBNL2, RPS18, PTPN3, RFFL, EPOR, SOX6, PRKD2, ARHGAP35, ATF6, WNT3A, ERBIN, KLF2, HOXB3, CHADL, CD44, SLC30A9, DVL2, ARRB2, NR2F1, MSTN, EPCAM, ZNF665, ARMC10, AGER, TSPAN5, NAA30, RNF111, CAMK2D, DPAGT1, TNFRSF11A, NSUN6, TBX18, PADI4, SIGLEC7, ADM, COLQ, EP300, SREBF2, ITGAV, CLTC, CAPN3, KDM4A, NR1H3, FGF2, BRCA2, RPS6KA3, TAF6, HOXB6, PLD2, TBX1, ERBB2, PEBP1, BDNF, RPS12, RHOC, SNAP91, PEX14, WWOX, PYCARD, ACKR3, TBX2, NOTCH4, ZNF536, NAPB, CXXC1, FAM3B, RNF2, TIMP1, C3AR1, ACTL6A, EPAS1, WNT5A, TLE1, FXYD1, DLX6, ACSL5, LTBP4, DKK1, NANOG, SMAD7, THPO, MTDH, DNMT3A, EID2, MDM2, ADAM12, CCN5, CEBPB, PNN, CTNNBIP1, RUNX2, SUB1, SCAP, JAK2, GABRA1, ACVRL1, PLA2G10, CEBPZ, VEGFA, C9, FKBPL, CBX2, TERT, HOXA9, HOXD3, PLEC, HADHB, GATA6, NFIX, GCM1, TXN, KRT71, SMAD3, AHR, SCUBE3, NBEAL2, ETS2, LEF1, CLDN6, PAX7, SMAD1, HOXC8, TRIM33, FHL2, GALNS, IL7R, SMTNL1, CCN3, SLC2A1, TRIM29, ELAVL1, SELPLG, NPPA, WASHC5, PLA2G5, ZBTB7C, YWHAB, DNAJB6, HR, MAP2K4, CHEK2, EGF, GFI1, DLX5, PPIF, IRF4, ELAVL3, CEBPA, CRBN, IKZF1, PAIP2, SLC25A27, CNTF, EPO, STAT1, PHC1, PHOX2B, HJV, DDR2, SHH, ZBTB33, ATP8A2, FGF9, DDX17, ASTN2, CALCA, SMO, CTSB, ZFPM2, PRSS1, NET1, IL1RN, CTSG, AMH, SIM1, SPHK1, ARG1, MCM8, NFIA, RBM25, BMPER, HOXA5, EHF, ISL1, STK38, SH2B3, RAD51C, CXCL12, JMJD1C, ZNF431, GLI1, CLU, IKZF3, TP73, NEDD4, GRB2, PLA2G6, TLR5, TERF2IP, TSC2, FADD, POSTN, YBX1, HNRNPA2B1, TLR3, NREP, CCL11, ZNF148, NFYA, CHL1, MAP2K5, NRAS, FGFR2, SFRP1, ITGB1BP1, FOSL1, ALK, PLAT, VEGFC, HOXA11, PHF5A, PLAG1, NME3, ADCYAP1R1, ACKR1, AHRR, IL1B, FZD5, ARNT, CHUK, FOSL2, MYOCD, PRKCB, CAV3, RETNLB, MAX, MEOX2, CCN2, NOG, NT5E, NCOA4, GIPC1, APP, OGA, BMP15, PAX3, IFNE, NFAT5, ZNF384, NPR1, ZFP57, IL31RA, IRF2, PPARA, ID2, LILRB1, IL15, PRCP, CTH, CDT1, LEP, RASSF1, BCOR, ARRB1, F3, MTPN, PTGER4, KDR, TGFB1I1, PDCL3, IL5, DDX24, MMP9, DTNBP1, FLT3LG, S100A11, HEY1, ESR1, RACK1, TCF4, COL2A1, PPP1R15A, MAFB, PCLAF, GTF3A, HBEGF, REST, FOXP1, IL2, SRC, CBX5, PTEN, ATF4, MAPK9, CTBP1, ABL1, BRD4, FBN1, BNIP3L, TWIST2, TGIF1, LCOR, TAF4B, EDN1, FGF10, NCOR1, BTRC, MAPK14, EIF2A, EHMT2, ELANE, CAV1, NCK1, NCOA2, PPP3CA, UBR5, SP3, SMURF2, KRT14, MAPK3, ZNF382, ZNF528, MECP2, IFNA2, ANK2, MCAM, PPARGC1A, TOPBP1, UBE2K, SDCBP, IGF1, GRIN2A, GRIP1, DHX8, OXT, FGF7, ATP1B3, IQCB1, BUD23, APLN, SYVN1, SP110, EDNRA, ACVR1C, NACA, SETD2, ATF7, PRL, CNOT6L, MEF2A, MKX, NUDT21, F7, TBX21, GAS2L3, SPRY2, MMP2, PLCE1, EDA, TMEM184A, HTT, PRKAR1A, DMTN, MARCHF9, CHMP2B, LYL1, SUPT16H, RCE1, IL21, RUNX1, DCAF1, NEDD9, CCND1, CEP290, HMOX1, ANLN, NR4A2, APC, MAP3K8, SLC25A5, CREM, IL17F, IGFBP5, CASR, INSIG1, CLOCK, DNMT1, ZFYVE16, EGR3, TLR4, DRD5, OGT, ADORA2A, CDKN3, TSPAN17, GRPR, CNOT6, SPTLC2, KAT6A, NOX4, PIAS1, SRGN, PPP1R9A, S100A14, PRNP, AGTR2, DDIT3, FHL1, GNL3, PDX1, IRX4, TWIST1, CCNH, MTOR, TSC1, SMAD5, BRD7, HSD17B4, GMNN, RPL35A, IL13, HDAC1, MAN2C1, MYBL2, ALOX15, LRP1, KDM3A, MMP1, MAPK7, SF3B2, AIP, SOX1, HDAC3, MARCHF5, REG4, PRCC, EZR, BANP, FOXA2, LCN2, MSMB, NKX3-2, GDF10, HMGA1, CAT, ID4, CCL5, NFATC4, GDNF, FCGR2A, DGCR8, ZFP36, CHI3L1, ELF3, HDGF, TFPI, KDM5B, NOX5, ZBED6, DYNLRB1, EIF4G2, GADD45GIP1, ZBTB5, RBM5, FMR1, SLC5A8, RAC1, RYK, PLA2G2F, BMX, ADA, RXRA, CDK9, ERG, S100P, TBP, SNW1, PPM1D, PRAME, SMARCA1, TIMP3, LMNA, LRAT, PDGFB, SRSF2, TMPRSS2, AREG, GNAQ, ZMIZ1, RASSF3, PRKAG3, HOXB9, ALDH1A2, ADORA2B, LGALS1, ZMPSTE24, WWTR1, COL1A1, SGPL1, COL4A3, RARRES2, CD24, TRERF1, PIERCE1, MYOG, SLC25A13, PPP1R13B, PPP3CB, BTC, PCYT1A, TLR7, B4GALT5, BMP7, BGN, MRTFB, SRF, NR3C2, ALDH1A1, CIC, IRF5, ITPR1, NEURL1, PPIE, VHL, MELK, MCL1, HP, ABLIM3, ERN1, EFNA5, NF2, ETS1, PSEN1, MAP3K3, GPR68, DMTF1, WDTC1, IFT20, SFTPA1, PNPT1, PRR5, F2, GNB1, ELK1, MARCHF4, GNE, FMOD, UCP1, HDAC10, KAT7, SOX9, KLHL21, GAST, LGALS3, BAG6, TSC22D3, TRIM24, MRTFA, PCM1, RRAS, GAPDH, SPOCK1, GNA14, DLL4, MAPK1, ACVR1B, FASN, F2RL1, USP28, OSCAR, DICER1, BIRC5, HCN1, UGCG, GATA3, CLEC4G, SOX7, RORA, PLP1, C5, YWHAZ, CRTC1, NDRG1, HDAC8, CD209, USP42, WNT4, PHC2, SUPT5H, SOD1, MITF, HDAC4, AXIN1, NR3C1, MTBP, NKX2-1, PPRC1, ZNF91, NEUROG3, ADIPOQ, MGP, MEN1, CNGA2, IFNB1, IHH, NCF1, ENO1, BMPR1B, PML, NTF4, NMNAT1, CGA, IRF7, ANKRD1, SLC30A3, ZNF395, PGF, NME1, SKIL, IRF6, TOB1, ITK, YY1, PLG, ZBTB7B, BACH2, GABBR2, ESR2, SNCA, COMT, GABARAPL1, MYD88, KIF5A, PTCH2, PITX2, SDC2, NEUROD1, HOXB13, LEPR, TDO2, CTNNB1, PPP1R13L, NTSR1, DRD2, PPP4R3B, PRC1, CDX2, ATF2, MYOD1, NTRK1, STK11, CR1L, EIF2AK2, TCP1, INHBB, DSP, XPO1, PLN, NGFR, JARID2, OSR2, CA4, FHIT, ID1, PGR, TFEC, BRCA1, CD40, ABCB4, MYOC, CDX1, DAXX, TMPO, FOXG1, ZNF100, CMA1, STAT2, STUB1, BMPR1A, UBE2E1, ARHGAP21, IMPACT, EIF3E, SELP, MMP14, EFNA2, PRKAA2, TLR9, SUZ12, CREB1, PRKCI, ZEB1, PBRM1, S100A9, PKM, SOX10, PBX1, IL6, NELFCD, FAT1, NFKBIA, PTGFR, SUV39H1, TNFSF12, ZNF43, LRPAP1, ARID1A, G6PC3, PDGFRA, PEBP4, KLK4, CLPTM1L, RAF1, TSPAN14, NDP, GSK3B, PAX1, C5AR1, GJA8, KLF7, REL, SOX4, ECSIT, ANXA1, REV1, SOX5, CABLES1, DNAJC5, TP53INP1, MAP3K12, CSF1, MFAP2, ROR1, IGF1R, UIMC1, ACOX1, IFNAR1, HOXA2, TNFRSF1A, RPL11, PKP2, YOD1, RND3, PLK1, IL32, GNA15, KLF16, TSPAN10, CDH1, SFRP2, HOXC6, MAP3K4, TBX3, GDF2, SIX5, LTBP1, NOTCH3, GNRH1, FZD8, PRKCE, PTPN13, DNASE1L3, KLF3, CSF2, CBL, DNAJC3, TEAD1, TRAF3IP2, VGLL4, TP53, KMT2D, AR, IL6ST, BACH1, PRKCQ, CFB, F2R, MYB, WNT1, TAB1, IFNL1, CIP2A, KLF10, MET, AMOT, TNFRSF8, LRP5, CBX7, ARID4A, POU5F1, EIF3I, JUN, GHRL, ITGB8, COL1A2, ARID4B, POU4F1, ANXA7, INS, PPARG, ID3, PRKN, TBX5, GPR37L1, MACROH2A1, PELP1, GDF9, PIWIL2, RHO, MEIS2, BCL2L1, GLIS2, ALOX12, MYOF, IGF2R, MXI1, ATF1, MAGED1, HNF4A, INSC, IL24, PBX2, CSF3, CAMK2A, DMD, CEACAM1, HPGD, HIC1, NACC2, SATB1, SMAD2, HIPK2, TGM2, HMGB2, B3GALT1, CASQ2, P2RY2, TFAP2C, PTP4A1, RPS11, HOXB1, DVL1, RARG, IKBKG, MCF2, SREBF1, NKX2-5, NR5A2, KRAS, OLFM2, CALR, FH, EGR2, ITGB1, TRPM7, GATA1, RLIM, ING3, CYP1B1, PLAUR, CHD1, TGFB1, NR5A1, BAG1, ZG16B, IL10, SKI, USF2, RNPS1, NELFB, DCLK1, TEAD3, IGFBP2, ENTPD2, PKNOX1, CCT5, S100A8, LETMD1, IDH1, ARHGAP31, ZNF350, EFNA1, SLC6A3, RSF1, CD164, EIF2B1, HGF, BDKRB2, CTCF, HEYL, ROCK2, ASCL1, DLL1, DEF6, PSMB8, NOSTRIN, SOD2, CD38, GHRH, SIN3A, BMP6, TAL1, GRIA2, FOXF2, NR4A1, BCL2L12, TFF1, GADD45A, GH1, DACH1, U2AF2, ELOA, TSPAN33, DDR1, NFKB2, FAS, CLDN7, CCN1, KDM1A, CDH2, PECAM1, PTGS1, GNB2, PAXIP1, IGF2BP1, FOXC2, FOSB, TICAM1, PHB2, RAB4A, HBP1, SMARCA4, RAC2, FSIP1, PTCH1, CAMKK2, NKX2-3, MYCN, THBS1, CELF1, ITGB6, ZBTB17, MAP2K1, AKT1, IBTK, RARA, HLX, VCAN, ZNF85, IL3, DES, TCF21, RPL12, ASCL2, ALX4, BLVRA, GPRASP1, GPER1, MFN2, PRKG1, PIAS4, RNASEH2A, CPEB3, PHB1, AKR1B1, FSHB, POU2F1, TREM2, BHLHE40, AURKB, RPS6KA5, PROC, JUNB, NPAS4, WNT7B, IL19, COL18A1, ZBTB7A, HIF1A, HOXA10, SFN, ANGPT2, LUC7L3, PPIP5K1, NOS2, ACVR2B, FSHR, DPY30, HESX1, FLT4, TCF12, HEXIM1, PIK3CA, GNAS, SLK, LOX, POR, ADRA1B, KITLG, RELA, NEUROG1, NEK2, S1PR3, NRG1, PTPA, IKBKB, EGR1, NOTCH1, ATIC, HAND2, NFKB1, RUNX3, SNAI2, ACSL4, ATF3, NUP62, KMT2A, BCL11B, COMMD1, CDK1, ENTPD5, PTGDS, NFATC2, FBXL12, FGFR4, GSK3A, RCAN1, KCNA1, INHA, SS18, EFNA4, VTN, ABLIM1, DMRT1, RBPJ, JAGN1, AGT, ATM, MAP3K9, ANXA2, FANCA, SHOX2, PHF1, SIGLEC9, LIPE, CREBZF, SMARCD3, BMP1, KLF6, TRAF6, IL10RA, MEF2D, HNRNPK, SRD5A1, NTRK2, PJA1, PCGF2, SOX11, NXF3, TCEAL7, CCL2, ENG, TLL1, TSPAN15, OSM, PDE3A, MIB1, ETV2, NR1I3, XDH, OPCML, PRKCD, FOS, MAP2K3, SLCO1B3, FBXL17, SSRP1, GSTK1, PTGER2, HDLBP, MYC, PDE4D, NPC2, KNG1, MAT2A, CDKN1B, H3C6, TREM1, ROCK1, BAG3, HMGB1, FOXO3, REG1A, EFNB1, ELOVL5, EGFR, PARP1, SIGMAR1, THRB, ELF4, ATG9B, ADCY1, RORC, MED1, CREBBP, FGF19, APOL1, STAT4, STAT5A, SCML2, TNFSF10, TEAD2, DHH, IL33, NUMB, DUSP1, SRSF10, TOPORS, NAB1, KRT18, TMSB4X, CHD7, MEF2C, PTPN9, PADI2, TRAPPC9, ALB, POLR2A, SOX13, RBP7, RXFP2, BMP2, TBXA2R, LNX2, MESP1, CCDC8, BRD2, COMMD3-BMI1, TTN, PTH1R, WT1, CXCR4, FOXD3, ZNF429, KCTD11, FGFR1, CCNI, PHLDA2, IGFBP1, TRIB3, CASP14, CD40LG, MEIS1, IFNG, ATN1, JADE1, SPI1, JUND, SUCO, PTH, USF1, LIF, POU2F2, SERPINE1, NUP155, CDK8, SMARCA2, SPARC, EOMES, ADAM17, MAPT, CDKN1A, PTGS2, RHOA, PGK1, FEV, VGLL3, RET, ZBTB8A, WTIP, EPHB4, ABLIM2, CNR1, SEMA7A, TFRC, TGFB3, MYH7B, GPD1, PTPRJ, EIF2AK4, GLI2, HES1, WNT3, RNF34, SIRT5, EDN2, CLEC11A, PIAS3, PRKCA, ZFPM1, VCP, EED, NFE2L2, FN1, PTPN11, TBXT, AMOTL1, NFIB, RPL22, CEBPD, STAT5B, DIABLO, IFI16, NOC2L, EBF4, AURKA, NELFA, BCL6, TSG101, PSIP1, PTK2, TNF, PDGFC, LDLR, H2AZ1, IGF2, NCOA3, NUPR1, GPBP1, FERMT1, IL17A, JAG1, KCNE3, TEAD4, TIPIN, ITGA3, PYHIN1, GAS6, ANGPT1, PARPBP, INSR, CARF, LONP1, CHRM3, GREM1, HSPB1, TGFB2, NCOA1, PIAS2, CASZ1, EFNA3, SOX3, TMPRSS6, ADCYAP1, SEL1L, SCX, FNDC3B, CDC73, SIRT1, CCL1, CDKN2A, CCR2, IL1A, EEF2, FOXM1, SPOP, PTGES, AFP, IL4, RAD21, ELF5, RALA, CPXM1, AMBN, PTHLH, HRAS, TCF3, CNOT7, EZH2, FBXW7, SDR9C7, PDE5A, IGFBP7, TGFBR1, AMER1, RTN4, SPDEF, NAMPT, KLF4, SERPINF1, STAT6, KLF11, FSTL3, SYK, YAP1, NEFM, TAC1, ZBTB16, ZNF708, MKNK1, BTK, PLOD1, DCN, STAT3, PRKD3, MAP3K1, DNM2, PAX6, HEY2, SND1, AGTR1, ZNF217, FOXO1, APOE, CXCL8, RB1CC1, FBXO32, LLGL2, DLX3, WNT11, RCOR1, RXRG, IRS1, FOXO4, PRKDC, BLOC1S5, STK40, ETV5, SP1, MECOM, HNF1B, SPRY1, MDM4, BCAS2, EFNB2, GUSB, CD28, SMAD4, TFAP2A, BRD1, GATA2, USP7, ZNF451, EEF2K, VEGFB, THBS4, IRAK4, ZNF254, TGFBR2, UBE3A, VEGFD, RPSA, FGF1, THRA, MAVS, LMO2, INHBA, GLI3, BCL2, FOXP3, CSRP3, WDR11, RXRB, PIM1, FOXL2, HSPA9, LAMA2, CDH4, CBX8, CHKA, TPM3, SERPINH1, PLSCR1, ERBB3, RIN1, CYP1A1, CDK5, GDF15, CLASP2, PPBP, DNMT3B, PARG, MAPK8, TADA3, EGLN1, IL7, BAP1, RARB, HHEX, GFI1B, LHX1, HAND1, MBD2, TAF4, TLX1, ZNF281, IFNAR2, TGFA, THEM4, BARX1
